Source: Rummagene, which extracts columns of genes from supplementary tables. Genes are given as human symbols even where the study used another organism, and not in the table's order.

Genes (29): ABCC3, ANGPT4, CARS1, CMBL, COL4A1, EPS8L2, FAM107B, FZD1, GAS2L3, GIPR, GNMT, HRH2, KCTD15, MCM5, MYEOV, MYO15A, NTRK2, OR10H1, PPEF1, RBPJL, SGO2, SLC4A5, SLC7A11, SYT8, TARS1, TIGAR, TREML2, XXYLT1, ZNF423
Column: 41388_2023_2687_MOESM9_ESM.docx-0-Table_S2_The_correlation_of_DDX21_and_phase_separation_specific_target_genes_in_TCGA_CRC_cohort
Caption: the 29 genes using TCGA CRC cohort showed that, among them, MCM5, SGO2, TARS, GA**S2**  supplementary table s2

Paper: PMC10202810
